Source: Rummagene, which extracts columns of genes from supplementary tables. Genes are given as human symbols even where the study used another organism, and not in the table's order.

Genes (14): CCL2, CCL5, CXCL10, GAPDH, IL10, IL13, IL15, IL18, IL2, IL4, IL6, IL7, SOCS3, TNF
Column: jvi.00560-24.nxml-TABLE_2-Gene

Paper: PMC11334436
